Paper: PMC12522870
Gene lists read by software from the paper's tables and supplementary files (Rummagene). Names were converted to human gene symbols, whatever the organism studied; row order is not kept.

Column: 12964_2025_2423_MOESM7_ESM.docx-9-; 12964_2025_2423_MOESM7_ESM.docx-10-Unnamed_0
Genes (19): CTLA4, L1CAM, ITGB3, THY1, CD81, CD24, CD9, MRC1, SEMA4D, ANPEP, ITGA2B, MUC1, CD82, CD274, CD14, GYPA, CD44, CEACAM8, CD63
